Paper: PMC11360151
Gene lists read by software from the paper's tables and supplementary files (Rummagene). Names were converted to human gene symbols, whatever the organism studied; row order is not kept.

Column: vetsci-11-00340.nxml-Table_1-Investigated_Marker
Genes (11): OXSR1 NCF4 SOD1 PRDX2 SERP1 TLR4 NDUFS6 SLC11A1 IL17A CAT HMOX1
